Paper: PMC9406175
Gene lists read by software from the paper's tables and supplementary files (Rummagene). Names were converted to human gene symbols, whatever the organism studied; row order is not kept.

Column: biomedicines-10-01920.nxml--Nearest_Gene
Caption: 10−5 in both the younger and older groups. The selected SNPs are listed in **Table 2**  Selected cataract-associated SNPs identified by GWAS in TWB2.0 1ROR1DYSFOXTRCD200ISL1F2Z2F3CELF2PDE3AXYLT1ZNF8-ERVK3-1ERGBIDTAFA5-SCFD2HMX1HSF2MAP3K7GJA1CNTNAP2SHC3LRRC27GALR1ZBTB32KMT2BPROSER3
Genes (23): MAP3K7, OXTR, ZBTB32, SHC3, HSF2, ROR1, ERG, CD200, PDE3A, PROSER3, TAFA5, CNTNAP2, GJA1, LRRC27, XYLT1, CELF2, HMX1, ISL1, SCFD2, KMT2B, GALR1, BID, DYSF
